Source: Rummagene, which extracts columns of genes from supplementary tables. Genes are given as human symbols even where the study used another organism, and not in the table's order.

Genes (10): PLA2G6, PINK1, FBXO7, PRKN, UCHL1, ATP13A2, PARK7, GIGYF2, HTRA2, LRRK2
Column: v1.xml-Table_1-PARK_Locus

Genes (9): FBXO7, PINK1, PLA2G6, LRRK2, PARK7, GIGYF2, UCHL1, ATP13A2, SNCA
Column: v1.xml-Table_1-Gene

Genes (6): SNCA, LRRK2, HLA-DRA, GAK, GBA1, MAPT
Column: v1.xml-Table_2-Gene

Paper: PMC3044594
